Source: Rummagene, which extracts columns of genes from supplementary tables. Genes are given as human symbols even where the study used another organism, and not in the table's order.

Genes (12): C1S COX7A1 LIN37 PMEPA1 RNF34 RPLP0 TBL1XR1 TCF7L2 TMEM147 VAPB YWHAQ ZNF146
Column: 12891_2024_Article_7438.nxml-Table_1-eRNA

Genes (5): ASAP2 CHD4 COX6B1 PXN RAE1
Column: 12891_2024_Article_7438.nxml-Table_1-DEG

Genes (32): ASAP2 C1S CHD4 COL1A2 COX6B1 COX7A1 CTNNB1 DAD1 DYNLL1 FAM20C HIF1A HSPB1 LAPTM4A LIN37 PABPN1 PAM PLOD2 PMEPA1 PSAP PTMA PXN RAE1 RNF34 RPLP0 TBL1XR1 TCF7L2 TMEM147 VAMP1 VAPB YWHAQ ZNF146 ZNF384
Column: 12891_2024_7438_MOESM6_ESM.docx-0-Component

Paper: PMC11069191
